Source: Rummagene, which extracts columns of genes from supplementary tables. Genes are given as human symbols even where the study used another organism, and not in the table's order.

Genes (52): CWF19L2, NKAPD1, HEMK2, FBXO15, DDX10, RDX, FDX1, AASDHPPT, PAFAH1B2, USP28, CFAP68, H4C12, C11orf65, SIDT2, REXO2, ALG9, SOBP, RBM7, KBTBD3, NEO1, INSR, FAM76B, SERPINI1, OAS3, FA2H, BIRC2, CASP4, ATM, ACAT1, SLC36A4, CEP57, MAGI2, PPP2R1B, GTF2IRD1, PTS, SDHD, BCO2, ALKBH8, KYNU, CLTCL1, ZNF396, PDS5B, ITGAV, CUL5, DLAT, DCUN1D5, SIK2, NPAT, TEX12, CTSC, H4C11, ADM
Column: v1.xml-Table_1-Symbol

Paper: PMC3086966
